Paper: PMC8987936
Gene lists read by software from the paper's tables and supplementary files (Rummagene). Names were converted to human gene symbols, whatever the organism studied; row order is not kept.

Column: main.nxml--GENE
Caption: the top eight genes from our qPCR analysis, whose unadjusted P values were <0.01 (**Table I**)  Genes upregulated in hACs (with P < 0.01) and murine neonatal costal chondrocytes upon deletion of miR-140Mean Fold change normalised to non-targeted control (lower, upper 95% CI)AGRNBMP2CYP26B1FGF2IFT88RARGSEPT2TTBK2
Genes (7): IFT88 TTBK2 BMP2 RARG AGRN FGF2 CYP26B1
